Paper: PMC11531969
Source: Rummagene, which extracts columns of genes from supplementary tables. Genes are given as human symbols even where the study used another organism, and not in the table's order.

Column: CAS-115-3570-s006.docx-0-CD163
Genes (6): CD69 CD163 MRC1 CD80 IL10 GAPDH
